Source: Rummagene, which extracts columns of genes from supplementary tables. Genes are given as human symbols even where the study used another organism, and not in the table's order.

Genes (28): EZH2, NRAS, BRAF, MAP2K1, TP53, CDKN2B, KRAS, MTOR, KIT, RB1, AKT3, PTEN, PDGFRA, IDH1, GNA11, TSC1, GNAQ, HRAS, NF1, RAC1, TERT, CDK4, ARID2, TSC2, KDR, PIK3CA, CDKN2A, CCND1
Column: fonc-11-775100.nxml--Gene
Caption: development of melanoma. The common deleterious mutations closely associated with melanoma were identified ( **Table 1**)  Molecular alterations in melanomaCCND1CDK4CDKN2ACDKN2BRB1TP53ARID2EZH2IDH1BRAFGNA11GNAQHRASKDRKITKRASMAP2K1MTORNF1NRASPDGFRARAC1AKT3PIK3CAPTENTSC1TSC2TERT

Paper: PMC8599821
